Gene lists read by software from the paper's tables and supplementary files (Rummagene). Names were converted to human gene symbols, whatever the organism studied; row order is not kept.

Genes (6): HMOX1 IL10 IL1B IL2 IL4 IL6
Column: main.nxml--Cytokine
Caption: cytokine staining as well as at the mRNA level by means of real-time RT-PCR (**Table 3**)  Expression of cytokines as well as iNOS and HO-1 in PBMCs as measured by flow cytometry and real-time RT-PCRIL-1IL-2IL-4IL-6IL-10IL-12p35TNF-αIFN-γiNOSHO-1

Paper: PMC3098390
